Paper: PMC9386074
Source: Rummagene, which extracts columns of genes from supplementary tables. Genes are given as human symbols even where the study used another organism, and not in the table's order.

Column: fpsyg-13-892415.nxml--Unnamed_0
Caption: the factor loading and component matrix in the first four PCs are listed in **Table 6**  Component matrixK1K2K3K4K5K6K7K8K9K10K11K12K13K14
Genes (8): KRT1 KRT10 KRT14 KRT3 KRT4 KRT5 KRT7 KRT9
